Paper: PMC13800512
Source: Rummagene, which extracts columns of genes from supplementary tables. Genes are given as human symbols even where the study used another organism, and not in the table's order.

Column: v1.xml-Table_2-Function
Genes (13): ABCB6, ATP5PF, F10, F11, F12, F2, F3, F5, F7, F8, F9, GNAS, PIPOX
